Paper: PMC5522218
Source: Rummagene, which extracts columns of genes from supplementary tables. Genes are given as human symbols even where the study used another organism, and not in the table's order.

Column: oncotarget-08-41091.nxml--Target_gene
Caption: studies demonstrated the association between canonical Wnt signaling and the survival of MM cells [**1**]  Primer sequences used in this studyTCF7CTNNB1TCF4TNIKGAPDH
Genes (5): GAPDH, TCF7, TCF4, TNIK, CTNNB1
